Paper: PMC9652939
Gene lists read by software from the paper's tables and supplementary files (Rummagene). Names were converted to human gene symbols, whatever the organism studied; row order is not kept.

Column: 12967_2022_3749_MOESM5_ESM.docx-1-Gene
Caption: RiboBio (Guangzhou, China). Target sequences of relevant genes used are listed in Additional file **5**  Additional file 5: Table S1. Target sequences of relevant genes used. Table S2. Primer sequences of relevant genes used. Table S3. Antibodies and dilution ratios of relevant genes used
Genes (8): MMP7, GAPDH, MICAL1, TCF4, TWIST1, CCND1, CD44, FZD7

Column: 12967_2022_3749_MOESM5_ESM.docx-2-Gene
Genes (11): FZD9, TBC1D1, APC, PCNA, FZD7, FZD8, AXIN1, GAPDH, MICAL1, FZD5, FZD2
